Source: Rummagene, which extracts columns of genes from supplementary tables. Genes are given as human symbols even where the study used another organism, and not in the table's order.

Genes (18): KRT79, CDH6, LGR5, CUX2, HSD17B6, DNAH10, CTNND2, E2F7, B4GALNT1, AVPR1A, DCTN2, COPZ1, MVK, OR6C1, CPM, KRT77, MBD6, ITGA7
Column: 41467_2024_50233_MOESM9_ESM.xlsx-Figure_1a-Unnamed_17

Genes (8): LPCAT1, TERT, SLC12A7, SLC6A3, SLC6A19, CLPTM1L, SLC6A18, NKD2
Column: 41467_2024_50233_MOESM9_ESM.xlsx-Figure_2b-Unnamed_5

Genes (101): NHSL3, RHPN2, CCDC88A, HDAC1, KRTAP29-1, EDRF1, DNMT3B, C10orf71, KDM2A, GIMAP6, AXDND1, ZNF628, TGS1, HHIPL2, SORCS3, CAMKMT, TAS1R1, ITGB4, MYBPC3, PLEKHG4, FBLN5, PLA2G3, CCDC80, DNHD1, POGLUT2, SPATA17, OR4K1, CLEC18C, CHAMP1, MYO3B, MCOLN3, BTD, TEX30, MED12, KCTD1, GYS2, KPNA2, MICAL3, HAT1, OBI1, CLPTM1, EPHA2, KLHL24, XRN2, PGR, TMTC4, GLRA1, FAM186A, LNP1, PRPF40A, NEDD4L, ESR2, KRT23, UBE3C, MALSU1, ANK3, COL12A1, SLC22A15, CNTN3, SNCAIP, UNC13C, SIX5, CALM1, TDRD15, DNAI7, RBBP8NL, GLB1L, ACSBG1, ENAH, SLC30A6, CRYBB2, TTN, TRIP11, CCDC138, ABCC9, CHST1, CCDC93, DDX53, CDC16, PPP1R26, BRAF, ANKRD11, TRO, GPR151, KCNRG, IGFN1, AKAP9, PRDM2, PKHD1, DCAF8L1, ADAMTS5, SMG7, KCNH1, DSC1, ITGAD, SLC38A4, XXYLT1, UGT1A1, OR11L1, SLC28A2, DST
Column: 41467_2024_50233_MOESM9_ESM.xlsx-Figure_2b-Unnamed_16

Genes (956): EIF4G2, CCDC166, CACNG4, LRRN1, LRRK1, ZDHHC8, KLHDC3, NHSL1, SERPINA6, EPS8L2, MIB1, EPHB2, CFAP54, VWDE, CD1E, CHRDL1, PPP1R13L, PRTG, KIF9, TCEAL7, RMP64, TMEM14C, SCN1A, SLC22A17, PSMA7, FCER2, SMIM7, STAT2, SOX5, RIPOR2, CGREF1, RTL5, OR4D2, HS3ST1, ARHGEF16, SCO1, CBLN1, SPTA1, GRHL3, NIPSNAP1, PTCH1, TNNT3, AGBL3, CNOT1, EHMT1, PUF60, HSD17B6, CYP4A22, ADGRA3, AMOTL1, RLBP1, IZUMO4, FER1L6, NCOA2, HAO2, GRAMD1A, OXTR, ARHGEF15, RGS12, OR10G7, PCDHAC1, OTOF, MAP3K3, CAPN3, AMER1, DOK3, ZNF346, FNDC1, NOS3, KDR, COX7B2, BRCA1, MECOM, ZFC3H1, SLC25A48, SCNN1D, RNF180, MSANTD1, CLSTN3, RNF216, MUC3A, SLC7A9, KCNB2, NLRP12, HIP1R, BSG, CASP8, GLI2, ARFGEF2, RIT2, CRMP1, FFAR1, GRK1, OSBPL2, GPATCH2, MNDA, PKHD1, PCDHA4, RHBDL3, NIPAL2, NAV2, PAPPA2, HOXB1, CHP2, PTGES2, LILRA5, KRT85, PHKA2, TRRAP, GRM1, C20orf202, OR2AG2, TENM2, SATL1, TPTE2, HYOU1, TM6SF2, ANKRD44, CCNT1, KERA, ADAMTS12, SMC2, GDF9, MGAM, DENND4C, OLAH, TRPM5, KIAA1755, MYO1B, PIBF1, QPRT, KRT71, MCF2, DLC1, OPLAH, ZPBP2, DPYD, GC, UBALD1, ATAD3A, CR1L, RNF213, ENPP1, PDE2A, PGLYRP4, PDE4D, NACAD, OARD1, PIK3C2B, CAMSAP3, GSTA3, ZAR1, CAND2, STC2, CCR3, ALLC, ITPKC, KRT25, COL24A1, LARP1, SSUH2, EYA1, RPS6KA2, FHIT, CFAP206, FAM234B, ARHGAP23, TCERG1L, SNX11, NPR3, CACNG1, CIMAP1D, ABCC1, DNAI4, PANK4, MMP9, PIK3R5, SERPINB3, PCLO, ZNF469, VPS13A, SOX6, C5AR1, ADAM29, PCDH18, MAP2K7, ITSN1, OLA1, METTL14, AGTPBP1, TENM3, GALNT17, MICAL3, SLC12A3, PPIL1, PSG1, C8orf89, NAV3, CCDC116, COL22A1, SLC4A1, ZNF667, MYLK2, NLRX1, AGBL1, UROC1, KYAT1, H3C8, NGLY1, CDC37, GDAP1L1, MYO1C, SULF1, VWF, FAT1, ZCCHC10, ZNF541, HDAC6, PTPN22, KCNJ14, CSF1R, ERFE, PLA2G6, TDRD5, WWOX, CEACAM4, RPTOR, CFHR3, GOLGA6L2, AGBL2, ARMC5, CDKN2A, FAM47A, MLST8, EP400, CNGA4, IL34, RTN2, RBMXL2, MLH1, NFKBIZ, ARHGAP22, ROS1, SPATA18, EPPK1, KCNK13, SLC37A1, ABI3BP, CACNA1C, SLCO1A2, CCSER2, ITIH4, GABRB3, EPN2, MVP, DNAH7, SGK1, UBASH3A, LIMCH1, ADNP2, XDH, POU5F1B, TMC6, CDCA4, CD207, RNF19A, CDH9, INSRR, INHA, USH1G, CHN2, SPMAP2L, GJA5, RYR3, GRM6, ADAD2, GPR12, TBC1D9, RYR1, CCDC70, RSPH6A, ATP10A, SYT14, SLC32A1, TRIM64B, IFNGR1, TGM6, PGM2, CNTFR, MAP3K21, PCNX2, CHST13, DOCK6, TCN2, AEBP1, GSTO1, GABRD, PRSS55, HUWE1, CACNA1H, SYBU, ZSWIM6, B3GALNT1, LYPLA1, TRHDE, MYT1L, LTBP1, GPR179, NPBWR2, DNMT1, PF4, VCAM1, SCN11A, CAPN13, SBK2, SLC5A12, TIAM2, C1GALT1C1, PRKAB1, HMCN1, HERC6, OR2A14, OR1M1, RYR2, IPO8, KIAA1210, SUN1, SMYD1, CWH43, TRAF3IP3, ZNF14, PDGFB, DSCAM, CELSR3, TFAP2B, PITHD1, TNPO3, COL6A6, IGF2BP1, FLG2, HRG, PTPN13, CCDC24, PLCB4, OR8D1, GLRB, MYLK, INPP5J, LCTL, USP7, RTL6, TOPAZ1, FBXW10, NWD2, MAMSTR, CLIP2, SNTN, UMOD, PCDHGB3, SETX, ADAMTSL3, THSD7B, TEAD3, BSN, SRRM1, ARHGEF6, PRKCZ, ARHGAP4, SLC36A2, COQ6, TACSTD2, SEC14L5, TMEM181, SIRPG, CRYAB, PTPRU, PDIA2, UNC13A, MCM2, ARAP1, KCNT2, TERB2, TNXB, PCDHA1, DAPK2, KIT, MGAM2, CPXM1, PLPPR4, TRIM55, LRRIQ4, SYK, CAPN10, DGKE, RPL32, MYBPHL, COL18A1, ZNF804A, ADAM22, UBN2, OR4C5, PDCD7, EIF5B, JAM2, ETFA, ROBO2, PLCH2, COL4A4, NPAS1, TBX18, TAF7, KCNK5, INTS1, MYO5B, ANXA10, PSG7, BRAF, KLHL18, CNTN4, TMCO5A, MDGA1, CDCA7, NLGN1, PLCH1, PRB3, SKOR2, PODXL2, SLC30A2, ZNF536, IFNA14, KIFBP, PARP12, CHD2, OTOP3, KLHL17, GTSE1, BICRA, TBKBP1, RAB2B, SORL1, HTR3E, PTPRH, BRMS1, CNGA3, ZNF451, ZNF385D, DEFB113, PARK7, PJA1, GP2, HECTD4, NMBR, HSD17B4, LLGL2, ZBED4, NOTCH3, IQGAP1, RUBCN, IPCEF1, CDK10, SLC75A1, PSG3, NOTCH1, HECW2, OR4C6, SP140, NCAPD2, TDRKH, TAF1L, MIER2, ADGRL4, MFGE8, GABRB2, GRM7, AQP3, PLOD2, SLC2A1, IL17RE, TP53TG3D, SCUBE1, SYS1, MYO18B, TRIO, VPS13B, CRIM1, PLVAP, GUCY2C, SYNJ1, ITGA6, ATL3, MASP2, SLC35F3, COL4A2, ZNF232, PSTPIP1, OR4S1, PDGFRL, PEX11G, ACE, SLMAP, TRIM58, GAST, SACK1B, AP1B1, LMF1, SHANK1, PRSS16, NOVA1, PHC3, HMCN2, LINGO4, DNAH9, DNAH11, SPMIP9, TPM3, SYNE1, ABCA9, DENND11, BTNL3, SMCR8, TRH, ZC3H13, USP26, SPHKAP, TAF6, PRKD2, TAMM41, LBP, WDR24, ELK1, F5, LHX3, GUCA1A, RFX7, SLC22A25, ZNF792, D2HGDH, LPIN1, RNF43, ZNF473, DST, LVRN, CD300LD, L1CAM, XIRP2, NAALADL1, RPGRIP1, ITGA11, LILRA1, TMEM132B, RFPL3, MIEF1, PRLHR, ADGRV1, DLGAP4, CCDC183, ATP11A, PPP1R26, CPE, ZNF423, KIAA0040, MAGEE2, PSG8, ANO4, ZNF676, NECTIN4, ENTREP2, SLC25A39, PCDHGB2, HAVCR1, GOSR2, SMARCC2, POLQ, SLC26A7, CA6, CACNA1S, ASB18, PANK3, PXDNL, LMTK2, DTL, SPON1, LYST, PDE4DIP, LGALS14, RPS26, PLK5, CFHR4, ARHGEF3, FZD2, IL1B, IDS, CLUH, SLURP1, MUC19, GART, GUCA2B, CADPS, RRP12, KCNG1, BMPR1A, SND1, TECTA, COTL1, CAMK2B, SALL4, GNAS, CD300LB, DUOX2, RASA4, PKD1L2, CHID1, LILRA6, SORBS2, AHNAK, SOD1, TGM2, MAST1, TGM1, IGSF1, ARL8B, PRX, ADGRL3, PRDM11, ASS1, APOBEC3C, LRRC32, STAT4, BHLHE22, TMEM132A, MYO1F, SQSTM1, CHL1, DNAJB1, SLC2A9, SHC2, PAPOLG, PCDHA10, ZDHHC9, CHEK2, PNMA3, BRD4, HHLA1, STAB1, FGD5, FMNL3, VRTN, CYTL1, IGFN1, RHAG, SCGB1D2, SIX2, LIN9, RNF220, DNAJC9, MRC2, ATP7B, CARD10, IFNL4, CIBAR1, TEX29, ADGRB3, SPACA1, RNF17, DRAXIN, BMP2K, SSTR3, EXPH5, IGSF9, ZNF407, EMILIN3, DPF2, FGR, PLXNA3, USP21, BCL7B, MAP3K10, EPHA3, CLEC17A, LACTBL1, PCDHB13, GLIS3, SLC6A11, CDHR2, KLHDC1, PLA2G3, ABCA7, CILP2, LRP1B, FAM149B1, ACADS, BOD1L2, NIPAL4, ZNF341, MCM5, ALPG, GSTA1, MYRFL, PRUNE2, POLG, MUC5AC, SOCS2, LRFN5, GATAD2B, KIF1A, PCDH19, WDR62, CD163L1, CALML5, OR56A1, PYROXD2, PCDH15, PPP1R3F, TRIM43B, SLC7A13, VPS4A, MMP1, RNF212, ARHGEF10L, LCT, ECE2, PLA2G2F, PROM2, DNAH17, WNT7A, NFATC1, KMT2B, VENTX, MAP3K15, TCP11, CARD14, HOXA3, CALCR, HSPA4L, MROH2A, BCL9, INTS4, FTCDNL1, DCHS2, SLC9C1, CPA5, PTGIS, PRR12, KATNAL1, GUCD1, GCSAML, SACK1G, ABHD16B, CEP95, MTHFD2L, ANKAR, RELCH, SLFN11, SCN10A, HUS1B, SPIDR, PPIE, TRIM49B, TRIM64C, C1orf159, SMIM23, GPRASP1, FAM199X, FAT4, F8, RBM12, OR6B3, CCDC157, CYP26A1, NUB1, PBX1, NEUROD4, FSIP2, MTNR1B, JRK, CCT8L2, BRIP1, MYH2, PLXNA1, GSK3B, TCTN2, CCNJL, ESRRG, TBC1D32, PTGS1, WEE2, FLNA, TMEM190, TARBP1, SH2D7, MROH5, SBSN, LAYN, RNF157, HOXD11, CIRBP, PADI1, CYP17A1, MVD, NLRP6, COL27A1, SMTN, ZNF585B, KLHL13, CPNE7, KRTAP1-5, ATP12A, TNC, SH2D3C, EYS, ARID1A, CCDC141, COQ10A, ALS2, ZNF619, BCAS3, MEI1, RANBP2, ERI2, BCORL1, IGSF9B, WASL, OR2T8, NEU2, GRAMD2B, OR2M7, STAB2, KALRN, SELP, ZNF707, TST, GTF2IRD1, ADCY1, MGAT5B, MBD5, PCDHB10, ITGAD, PFKP, CSNK1G1, BIRC6, ATP8A1, ATG9B, FAM170B, ARHGEF12, LRRC4C, C10orf71, LMF2, EPHB6, MISP, DOCK4, MPLKIP, IMMP2L, NDP, KIFAP3, ALPK2, MAP2, GBE1, KRT3, POU2F2, LRRK2, NIBAN2, COL11A1, ETFB, GRIN3A, MAN1C1, RTL10, RASL12, SLC39A4, ZNF343, ATG2A, RAB3IP, HEPACAM, RPL3L, CTNNBIP1, PPIB, WIZ, TDRD10, RP1, DISP2, EPS15L1, GPN1, PYGB, KATNIP, CCNK, C18orf63, FN1, MUC6, TIAM1, FBLN2, NDRG3, ZNF214, TSC1, TANC2, PFN1, PEX14, VAV1, ZNF750, PPL, HNRNPA2B1, AFAP1L1, FAM13C, DCHS1, LARS2, E2F7, PTPRN2, MUC16, MYH14, LAMA3, SLC35D3, MTMR11, MYO18A, CHM, ZNF250, CFAP92, C7, CHTF18, TTN, CARNS1, NAIF1, GML, KSR2, TMEM230, YARS1, ARHGAP8, ERICH3, TMPO, E4F1, RGL1, TOMM5, MED13, FBLN5, CACNA1E, FLG, GSTM3, SH2B1, AANAT, HSD17B12, NUGGC, INPP5B, GAS2L1, MANEAL, GRID1, TRPC4, VGLL2, ARHGEF28, OTP, PDE4A, EDC4, SEC22A, LOXHD1, TBCK, FANCD2, C1S, ST3GAL6, LCN15, RELN
Column: 41467_2024_50233_MOESM9_ESM.xlsx-Figure_3_4b_and_4g-Unnamed_7

Genes (392): CBY1, DEPDC5, GUCD1, KLHL22, SMARCB1, CECR2, SEZ6L, HSCB, RNF215, UFD1, HIRA, TOM1, PISD, TAB1, MAPK11, VPREB3, SUN2, PIK3IP1, PHF21B, MB, MGAT3, PARVB, RBFOX2, MED15, CRELD2, ARFGAP3, MCM5, BID, MLC1, APOL5, NOL12, ATF4, SLC25A18, SMC1B, EMID1, MAFF, MIEF1, PMM1, GSC2, TCF20, PATZ1, LOC102724197, POTEH, MCAT, LRRC74B, CHADL, XKR3, CSDC2, RBX1, SLC5A1, PACSIN2, DRG1, KREMEN1, ARSA, NKD2, KIAA0930, CDPF1, ZC3H7B, RIBC2, TUBA8, SLC25A17, IL2RB, CSF2RB, PIWIL3, PITPNB, TEF, ARVCF, HMOX1, MMP11, ELFN2, PRR5, CDC45, POLR3H, RAC2, BCR, SGSM1, LGALS2, SREBF2, APOL6, ADM2, TCN2, HIC2, TRMU, WBP2NL, EP300, FBLN1, APOL2, TMEM191C, OSBP2, ZDHHC8, TTLL1, DDT, ZMAT5, PPIL2, GGA1, DRICH1, CYP2D7, JOSD1, XBP1, GTPBP1, DDX17, HORMAD2, LARGE1, RNF185, TOB2, CYB5R3, TTLL12, RTL6, TTC28, DDTL, CRYBB1, TST, VPREB1, PEX26, MORC2, SMTN, DNAL4, MICALL1, SHISAL1, OR11H1, IL17RA, ASCC2, ADSL, P2RX6, SLC16A8, TXN2, SAMM50, MIOX, PARVG, CBX6, SHISA8, TUBGCP6, MYO18B, TMEM121B, TPST2, LPCAT1, POLDIP3, CRKL, PPARA, CYTH4, PLXNB2, CASTOR1, NUP50, CRYBA4, BCL2L13, CCDC117, SLC6A18, CIMIP4, DGCR6L, CARD10, HDHD5, A4GALT, DESI1, SFI1, RPS19BP1, ALG12, THAP7, RANBP1, TSPO, BAIAP2L2, SNU13, LIF, PLA2G3, DENND6B, FBXO7, NFAM1, TMEM184B, PKDREJ, MAPK12, GGT1, C22orf42, C22orf15, MFNG, CCDC134, SYN3, ZBED4, KLHDC7B, TBC1D10A, EFCAB6, DGCR8, UPK3A, NCF4, SEC14L2, EWSR1, GGTLC2, CBX7, RASD2, CERK, CENPM, SSTR3, CACNG2, EIF4ENIF1, CDC42EP1, PPM1F, APOBEC3F, XRCC6, LGALS1, PLA2G6, HDAC10, ATXN10, MPPED1, SACK1F, TRIOBP, RHBDD3, APOL4, FAM227A, SMDT1, TYMP, CRYBB2, CLTCL1, TNFRSF13C, ZNF70, SYNGR1, RFPL2, TBC1D22A, APOL3, COMT, DCAF5, GAS2L1, ZNRF3, CABP7, KCNJ4, PPP6R2, DGCR2, YWHAH, SELENOM, YDJC, KIAA1671, GCAT, KCTD17, MOV10L1, CCDC188, CCDC116, KDELR3, PIM3, CRYBB3, TANGO2, ACO2, ATP6V1E1, RFPL3, LIMK2, TERT, BPIFC, RPL3, PRR14L, GNB1L, LZTR1, MTFP1, C22orf31, MICAL3, TFIP11, CABIN1, AP1B1, APOL1, RASL10A, PI4KA, XPNPEP3, SUSD2, TAFA5, ST13, SELENOO, SEC14L4, SEC14L3, TOMM22, APOBEC3D, GRAMD4, ACR, ESS2, TRMT2A, TBX1, GALR3, BRD1, CLPTM1L, SULT4A1, CHCHD10, TOP3B, USP18, CACNA1I, OSM, MAPK1, SLC6A3, AIFM3, PNPLA5, TXNRD2, IL17REL, SGSM3, L3MBTL2, APOBEC3H, ASPHD2, MCHR1, GRK3, ZNF74, NF2, RTN4R, EIF3L, SLC7A4, CHEK2, BIK, INPP5J, CIMAP1B, CLDN5, SHANK3, CCT8L2, MEI1, TMPRSS6, GAL3ST1, IGLL1, RAB36, RTCB, ISX, SNAP29, SERHL2, SLC35E4, THOC5, IGLL5, ZNF280A, YPEL1, MRPL40, SH3BP1, HPS4, PHETA2, ENTHD1, PDXP, C22orf39, MRTFA, SBF1, CCDC157, SLC6A19, GTSE1, SIRAL2, SF3A1, FOXRED2, EIF3D, TTLL8, UPB1, GRAP2, ZNF280B, RRP7A, C22orf23, TRABD, SLC12A7, GAB4, RANGAP1, PDGFB, NAGA, SLC2A11, RSPH14, PVALB, H1-0, NCAPH2, SCARF2, PANX2, MPST, WNT7B, SEC14L6, LHFPL7, TTC38, PRAME, NPTXR, SLC25A1, MYH9, PES1, SDF2L1, POLR2F, PICK1, LMF2, DERL3, NDUFA6, PNPLA3, CELSR1, IFT27, ADA2, SNRPD3, SRRD, MAPK8IP2, GGT5, HMGXB4, UQCR10, UBE2L3, TNRC6B, SCUBE1, PHF5A, APOBEC3G, DMC1, SYCE3, APOBEC3C, NIPSNAP1, ANKRD54, MN1, C1QTNF6, MTMR3, NEFH
Column: 41467_2024_50233_MOESM9_ESM.xlsx-Figure_4e_and_4f-Unnamed_17

Genes (34): MAP2K1, MET, KRAS, PTEN, TSC1, CTNNB1, FER, CCND1, CDK4, RAF1, SPRED1, ERBB2, TERT, RICTOR, CIC, PTPN11, NF1, PIK3CA, SOX10, PAK1, KIT, CRKL, GNAQ, MDM2, EP300, GNAS, BRAF, NRAS, SKP2, GAB2, YAP1, AXIN1, RASA2, MOB3B
Column: 41467_2024_50233_MOESM9_ESM.xlsx-Supplementary_Figure_2-Unnamed_1

Paper: PMC11271482
